Paper: PMC7408447
Source: Rummagene, which extracts columns of genes from supplementary tables. Genes are given as human symbols even where the study used another organism, and not in the table's order.

Column: main.nxml--Gene_ID
Caption: in 12 distinct gene–morphology clusters, as classified by the HCA software (Figure 2A and **Table 3**)  Gene Membership of Cluster From Hierarchical Clustering in Figure 2LBPTWIST1ACP2ZIC3ALPLCPT2XPMC2HCSTF3PCOLCEOLIG2DRPLAZNF74TNCPPP1R10aHSPB2NRL
Genes (18): DUX1, KIF11, RRM2, GPS1, NUBP2, FBXO32, CASP8AP2, PRDM8, PRC1, FAM89B, HMGN1, SERPINI1, SPRY1, GAS1, ITGB8, RNF32, RAG1, UBE3A

Column: main.nxml--Gene_ID_1
Genes (20): WNT7B, CRLF2, PLXNA1, XRCC2, KCNQ4, GABPA, HOXA4, RDH8, GBP1, LHB, CYLD, SERPINF1, CNPY2, BABAM2, CDC25B, TRIM32, HOXD3, ACOX2, CPOX, TM4SF4

Column: main.nxml--Gene_ID_2
Genes (19): TNNT2, CD24, AGL, TFRC, DNMT3B, FGA, AQP8, HOXB13, CD79A, NR1D2, ZFP64, NFKBIB, SALL3, HMGN4, USP11, CSTF3, DPF2, RNF144A, FSCN2

Column: main.nxml--Cluster_1
Genes (8): CASP8AP2, DBI, GSTT2, SERPINI1, TNFSF11, FGA, WNT7B, KIF11

Column: main.nxml--Cluster_2
Genes (9): PHF1, HSF2, XRCC2, NUBP2, ZFP64, GPS1, CCNB1, HOXB13, GABPA

Column: main.nxml--Cluster_3
Genes (9): BEX3, DPEP3, RRM2, ITGB8, ACY1, HOXA7, SPRY1, DUX1, TAF6L

Column: main.nxml--Cluster_4
Genes (11): RNF32, CCND1, AGL, KRT18, FSCN2, ACOX2, GAS1, PRC1, TNFRSF21, AQP3, TOP2A

Column: main.nxml--Cluster_5
Genes (7): CNPY2, MTA1, CDC6, DACH2, GLI2, CDC42EP3, ACADVL

Column: main.nxml--Cluster_6
Genes (20): NRGN, SALL3, APOC4, GML, RDH8, KCNQ4, DAXX, ITGB1BP2, SRP72, TNNT2, GSPT1, MECOM, RSU1, SUPT6H, CCN2, KMT2A, TFRC, HOXA4, ZNF160, HMGN1

Column: main.nxml--Cluster_7
Genes (6): BTG4, SKP2, PPME1, PSMB4, LOC102724197, ARHGDIG

Column: main.nxml--Cluster_8
Genes (6): DIABLO, NCOA7, ABCC3, CES1, ACADSB, CD24

Column: main.nxml--Cluster_9
Genes (39): RING1, RXRA, STYXL1, KLF11, CD300C, CLTCL1, NR2F6, TLE4, LRP8, PLXNA1, TNFRSF13B, AXIN1, RAG1, COL18A1, CRLF2, SMARCA1, PRDM13, GRAP, AVP, SMURF2, APOA4, RNF144A, LHB, FAM89B, SCNN1A, SERPINF1, LGALS3BP, SPINK5, HLA-B, GPR135, CD79A, XCL2, CYLD, NR4A1, SERPING1, GPR142, SPINT2, DNAI1, TRIM32

Column: main.nxml--Cluster_10
Genes (31): CTSK, TCF12, CTSC, NFKBIB, IL27RA, RASAL2, MED16, FECH, POLR2B, ILF2, CCNB3, TM4SF4, MYO9B, P4HB, HOXD3, NOS2, UNC5B, DENND11, GBP1, OAS3, APOC1, SUFU, FBXO32, TFAP2D, AQP8, CDYL, BABAM2, GJB2, DNMT3B, NR4A3, CSH1

Column: main.nxml--Cluster_11
Genes (29): CPN2, MMP25, UBE3A, AQP2, PAFAH1B3, SERGEF, NCF1, EPB42, TCOF1, IFNA7, SERPINI2, FGD6, DPF2, BUB3, NR5A2, NR1D2, TRIM58, RAG2, OXT, ARPP19, CDC42, FGD1, RAB38, STAT5A, CPOX, PRDM8, USP11, NPPA, HMGN4

Column: main.nxml--Cluster_12
Genes (16): ZNF74, LBP, PCOLCE, ATN1, ZIC3, NRL, TNC, ACP2, CPT2, PPP1R10, CSTF3, REXO4, OLIG2, HSPB2, TWIST1, ALPL
